Paper: PMC10423750 (part 1 of 5)
Source: Rummagene, which extracts columns of genes from supplementary tables. Genes are given as human symbols even where the study used another organism, and not in the table's order.

Column: NIHMS1878882-supplement-11.xlsx-Sheet1-Supplemental_Table_6_Endothelial_cell_subcluster_marker_genes_related_to_Figure_2
Caption: endothelial populations, and from this we identified seven distinct subclusters (Figures 2A and 2B; **Tables S6**)
Genes (1110): PLXND1, NOTCH4, ZBTB16, TIMP1, DCLK1, RORA, COL15A1, TRPS1, MDFIC, POSTN, PRR14L, N4BP2L2, PBX1, TJP2, PDCD4, ANO2, BTBD9, SPRED1, FARS2, MEF2A, PHACTR2, TMEM184B, LRIG1, RNF144B, NKTR, SLCO3A1, CD9, VOPP1, WWOX, PELI2, VWF, CCNY, ZNF292, WNT9B, BACE2, CCL21, MICAL3, NAIP, CSGALNACT1, HIP1, TANK, CALCRL, CGNL1, FNIP2, PODXL, DSTN, CDK19, FANCC, CAMK2D, NOD1, FRMD4B, SSH2, LPP, PIEZO2, FRMD3, PTGS1, DNMBP, PRKAG2, RNF115, EBF1, SAMD12, CREB3L2, ERICH1, MAGI3, SNED1, FOXK1, WSB1, SLC9C1, PTPRG, HMBOX1, ACVR1, SMTN, MSN, EVA1C, ZFPM2, ANXA3, CMTM8, ATP8B1, OPCML, ASAP2, FRMD4A, IGFBP4, ENG, TMEM87A, RSU1, NUAK1, HDAC9, ZNF586, CADPS2, VAV3, CREB5, FNBP1, NBDY, XAF1, REV3L, KCNT2, PARVB, MPP7, SELP, ATF6, EPB41L4A, ZBTB7C, PTEN, CNTNAP3B, RASSF8, PLCG2, TUBB6, ABCC1, PTPN14, LRIG3, LYST, CD81, SEMA3A, GFOD1, ATP2B1, MDM4, ZNF385D, ARRB1, CYP1B1, RBMS1, PEAK1, SWAP70, CEMIP, FBXO34, GPHN, SOX5, NAV2, GAS7, SYNJ2, CATSPERB, SKI, PLSCR4, GSN, NPAS3, RAPGEF1, NCK2, DIAPH2, ARGLU1, TTC3, WARS1, CPD, EFNB2, IGFBP3, OSBPL9, AFDN, KLF12, SMAD3, SEC14L1, THBD, FOXN3, GALNT2, IFNAR2, DPYD, MYCBP2, WNT2B, STK32B, ZMYM2, EPAS1, RHOJ, FAM107B, LIFR, SMARCA2, ABHD17B, SMC6, SEMA6A, PCSK5, MAP4, POLK, PROX1, DGKD, GNAI2, RASAL2, USP6NL, HPCAL1, VEGFC, RBMS3, KLHL5, RAI14, TRPM3, AHNAK, B2M, ALDH1A2, FN1, COL23A1, GRAPL, MMRN1, MYH10, ERC1, UHRF2, FRYL, ADIPOR2, CAMK1D, EXOC2, PRELID2, KCNN3, TC2N, ERG, DENND3, SLC22A23, TMEM108, CERT1, FLT4, SLC38A1, LYN, PKD1L1, LIMS1, CHD7, PRKD1, ARHGEF15, MT-CO1, ZNF33A, PPP3CA, TBC1D5, SRGAP3, ACTN1, EPHA4, AKR1C1, ABCC4, NUP160, SASH1, PPARG, MEOX2, SLCO2B1, PREX1, FAR2, CYYR1, MAML2, CLIC4, NOS3, ELK3, DCLK2, RUFY3, LDLRAD4, SRGN, P2RY8, BMP2K, MGST1, CHD9, DPYSL3, ABI3BP, RBFOX2, SH3PXD2B, ATE1, PDE1A, FER, ZNF423, ULK4, GALNT10, PCDH17, ANKRD28, GATA4, MYO1B, STX7, EDNRB, MYO6, RAP1B, CTTNBP2NL, SPTBN1, FAM177A1, DENND4A, ZFYVE16, ZSWIM6, LIMCH1, PCNX1, MT-CO2, FERMT2, PPM1D, RGS3, TMCC1, LRCH1, TGFBR2, MSRA, TRIOBP, PACSIN2, GLS, IL1R1, TMEM132C, PDE10A, MSRB3, DNM3, TMBIM1, MGA, DISC1, FAT4, ZHX3, TOX, DNAJC1, KCNIP4, HDGFL3, ARHGAP26, CYP20A1, RASGRF2, RPS6KA2, HMCN1, NOVA2, PLPP3, ETV6, SPC25, RAMP3, COL4A2, SKIL, GNAI1, PALD1, CARD8, ANGPT2, AFAP1L1, SLC1A1, DEPTOR, PARD3B, FLRT2, ESYT2, SPAAR, FUT8, MAST4, PLAT, EML1, KIF26B, ARID1B, TNXB, RIN3, INPP1, XKR6, SH3RF1, MGP, VAPA, LEPR, IL6ST, ETS2, ZNF148, ITGA8, PHF21A, IL18R1, MYO10, PRKX, TSPAN14, ATP13A3, MAP3K1, KANK1, ATP2B4, THRB, PLCE1, ZEB1, LRP6, BACH2, NPAS2, WIPF1, ARHGAP29, SPPL3, UBE2E2, JAK1, TBCD, NSUN6, MBNL1, NR5A2, OXR1, RAPGEF2, GIPC2, SERPINB1, TPST2, DDX17, ELN, NDRG1, FAM219A, SAMD4A, MAOA, KIF13A, ART4, HIPK2, SCMH1, MAP4K4, FNDC3B, SNX9, GRK5, PTPRB, CFH, ITGA9, PAPSS2, CAPZA2, PKIG, MCF2L, CCDC88A, TBC1D1, TRIO, NEURL1B, ARHGEF3, HP1BP3, FMNL3, ADARB1, KIAA1671, NAV1, GULP1, KIAA1549L, MT-ATP6, NPTN, OSMR, PNISR, FBN1, FGF2, STARD9, MGAT5, FYN, NPEPPS, SPRED2, COL3A1, ARAP3, NKAIN2, KIF13B, MRC1, GPATCH2, OAF, LRRC8C, RALGAPA2, PALM2AKAP2, MKLN1, PDLIM3, SQSTM1, TNS1, ST6GALNAC3, MAMDC2, PRKCE, BCL2, HRH1, FMNL2, IRAK3, EML4, PRICKLE1, ELMO1, TMTC2, PPFIBP1, PHIP, RDH10, NTN1, AQP1, SEPTIN9, ETS1, ABL2, MT-ND5, EHBP1, CNKSR3, ARHGEF7, DYSF, FOXP1, RNF19A, TANC2, PDZD2, VPS13C, CCDC85A, BMPER, CBFA2T2, PARVA, MYO1D, EBF3, ANO1, OSBPL1A, ZDHHC14, TANC1, B4GALT1, EMP1, CHST15, RNF213, PARD6G, MYO1E, IL7, EEPD1, SLC45A4, SEPTIN2, DENND2A, COL27A1, RNF220, MGLL, PLVAP, SH3RF3, ABLIM1, TBC1D8, CRIM1, TMTC1, PALMD, PIK3R3, SNCAIP, BMPR1A, TACC1, KLF9, CDKL5, ADD1, WASHC4, PPP2R5C, HERC4, ZNF366, SPECC1L, CPQ, COLEC12, RNF144A, LOXHD1, RAB11A, SYNPO, ITGA6, SPATA13, CD58, DENND5B, IQSEC1, ATP10A, KMT2E, PLA2G5, DAAM1, EHD4, DOCK6, ATP10D, KCNIP1, VGLL4, PRICKLE2, ACSM3, ZDHHC17, PHACTR4, TSHZ2, FAM171A1, CAV1, MICU1, FLI1, ATP8A1, CAST, ADGRG6, BMPR2, TLE1, PKD2, RFTN1, KIAA1217, CACHD1, NFE2L2, USP47, PICALM, DLGAP2, DGKH, PRKN, COL8A1, UTRN, SEMA3D, ZNF521, L3MBTL4, A2M, NRP2, ANKRD36, MICAL2, ROBO4, CD34, ITGA5, BAZ2B, ADAMTS6, PRAG1, GSE1, STIM1, CNST, CHSY1, MYRIP, WBP1L, EEF2K, MACF1, TNFRSF1B, CBL, CASD1, SUSD6, AGAP1, S100A6, ZBTB20, MED13L, ADGRL2, HSPG2, APBB2, SOX13, ADGRF5, GPM6A, SMAD2, DLG1, TSPAN5, SNTB1, DENND1A, CREB1, BCL2L1, ANKRD44, TCF7L2, NTN4, CD46, DOCK4, ITPR1, PRRG1, CD200, TGFBR3, MEF2C, PRKAR1B, ATP11A, SIPA1L3, ACBD6, RSRP1, SERINC5, EVI5, NAALADL2, C1orf21, PLSCR1, LMBR1, BCO2, RANBP17, SPECC1, PHLPP1, ADAMTSL3, DDX5, ATP1A1, RUSC2, GALNT1, CHST11, ZRANB2, ELOVL5, UVRAG, CDC42BPA, EXOC6, GAB1, RANBP9, ST8SIA6, BNC2, CD55, FBXL7, USP48, MAN1A1, SMOC1, TPO, UNC5B, COL4A1, HIF3A, ANKRD11, F8, MYH9, CEMIP2, BPTF, DYNC2I1, ITGA1, ITSN2, SULF2, PRCP, RNF152, SMAD1, PLD1, FBLN5, ST6GAL1, MIB1, ADIRF, CYSTM1, OSBPL10, AOAH, SMG6, CEP68, RASSF3, TM6SF1, ATF7IP, GRB10, STOM, PDE4B, MAP2, PIEZO1, SCD5, NFIA, PRKCA, GNAQ, NPR3, CC2D2B, NLRP1, KALRN, SETBP1, LRMDA, PTPN3, LDB2, DACH1, YBX3, HIBCH, CACNA2D1, SLC9A9, RERE, ITPR2, IVNS1ABP, TIMP3, AKAP12, FLNB, ABI2, MAML3, RTN4, CRYBG3, PPP1R16B, TBL1XR1, SNTB2, KANK3, GALNT18, GATA6, SPSB1, TRMT9B, QKI, HEG1, SMYD3, BCR, SKAP2, PITPNM2, MLLT3, PKP4, SHROOM4, ANKS1A, PCDH7, IMMP2L, CFAP54, ARHGAP21, DGKI, MYO5A, CDK6, ZNF160, PATJ, ESR2, PKHD1L1, FNBP1L, PGM5, WNK1, ODF2L, ENOSF1, LNX1, GPATCH2L, CASK, HERC1, ADAMTSL1, RAP1GDS1, PRKAR2A, TSPAN7, NOSTRIN, YES1, CALD1, SLC38A2, KCNQ1, EGLN1, MT-ND1, DKK3, PRKCH, CCDC3, AMOTL1, RASGRP3, EFNA5, NRIP1, PXDN, LIMK2, PCCA, NCALD, MT-CYB, NFKB1, CEP85L, ZMYND8, STON2, ITGA10, FKBP1A, WNK3, LIMS2, HIVEP3, CLIC5, PPM1H, CDH13, PLCB1, PXN, AP2A2, GMDS, RCOR1, RB1, MCC, NEDD9, PPM1F, GOLGA4, NXN, MGAT4A, APP, HIPK3, CUL1, PTGIS, LATS2, TMEM163, DOCK8, RIN2, FHIT, LUC7L3, PCDH11X, TNPO1, ABLIM3, CHIC2, ARL15, PLEKHG1, SLC17A3, CPAMD8, CTNNB1, PHF3, ECE1, CLASP2, COBLL1, LIMA1, INSR, TGM2, DOCK1, MSI2, GJA5, ANKAR, MBNL2, SHE, DLC1, ABR, DOP1A, EXOC4, ZNF704, CDR2, AKAP9, MAN1A2, EXT1, ITPRID2, PCNX4, JCAD, SAT1, SSH1, TBX1, PTPRM, DNAJC18, ELAPOR2, CHN1, NR2F1, COLEC11, ST8SIA4, PDE4D, PDGFD, MECOM, PRDM2, BACH1, PDCD6IP, EPS15, ACACB, GTF2I, MEIS2, PDE7B, TMOD1, NLK, TEK, DOCK9, DNAAF9, KANSL1, SUMF1, SPATS2, CRK, CTNNBIP1, ABHD2, OSBP2, PECAM1, FAF1, RPS6KA5, LPCAT2, PPP1R13B, PIK3C2A, PITPNC1, MAP4K3, ASAP1, PDK4, TEAD1, CSPP1, PARD3, FCHO2, DST, SRGAP2, NBEAL1, ENPP2, LRBA, PLCB4, PRKAR2B, ANKIB1, ADGRL4, RELN, WDFY1, SULF1, CARMIL1, PIK3C2B, MRTFB, NHSL2, DPYSL2, SIPA1L2, CPXM2, CDK14, PTK2, SESTD1, IL4R, ITSN1, QSOX1, TLN2, HECW2, NHSL1, INHBA, TOX2, NEK7, PDE8A, DOCK5, SH2D3C, ABCB1, TMEM233, DAB2IP, NAV3, AUTS2, PALM, UACA, PIK3CB, WDFY3, TSC22D1, ENTPD1, SFMBT2, PLPP1, IGF1R, CNTNAP3, BTNL9, PCED1B, MET, PLXNA4, TMEM135, TXNRD1, YEATS2, MAGI1, TNRC18, TRAK1, SMURF2, ARHGAP31, EMCN, NRP1, NLRC5, STIM2, FGD4, KIAA0319L, GLIS3, PTPRE, DAPK1, ALPL, AGPAT4, DIAPH1, JAM2, PPP2R5A, HYCC1, MCU, RAB27A, GARRE1, MCAM, SPARCL1, CELF2, JARID2, GNAS, LAMA4, TNS3, PCDH15, EGFR, KLHL4, ITPKB, NCOA3, NALF1, PLXNA2, RGCC, CRPPA, NOS1AP, LMNA, SLC41A2, MAN2A1, SYT1, PRKD2, HIF1A, DOK5, EPB41L2, SYNE2, MYOF, SLC12A2, SYNE1, PDE3A, AHI1, NHERF2, CA8, ANXA4, UNC13B, CALM1, MMRN2, ZFHX3, ATP2A3, PRKG1, ATXN3, NRG3, SLCO2A1, SMAD6, TCF7L1, APOLD1, MOB1B, TJP1, RNF180, EPB41L3, ARHGEF28, GNA14, RAPGEF4, SNTG2, PREX2, KITLG, DKK2, STOX2, NRG1, CDH11, KDR, GLUD1, RAPH1, SHROOM2, BMX, LRRC1, KAT2B, AQP3, LRRFIP1, MID1, FAM135A, AAK1, THSD7A, FOXO1, RPGR, CCSER2, FLT1, MAGI2, PLXDC2, MAP4K5, ARHGAP18, IGF1, BMP6, CFAP161, CHSY3, ATF7IP2, FAM53B, CDC14A, LOXL2, NDST1, STK10, HYAL2, SGIP1, CDK17, LRRFIP2, EPS8, TFPI, GNG12, CTDSPL, TCN2, ZBTB46, CYTH3, CDK8, CD36, CAMSAP2, GOLGB1, ACTN4, MAPK8, SPNS2, PSME4, TSPAN18, DIPK2B, ADAM10, NFIB, MCTP1, EEA1, ADAM19, TIAM2, PELI1, DDX3X, CYTH1, FRMD6, ARID5B, DLG2, TCF4, NID1, PTPRJ, TTC28, AHCTF1, SH3D19, SYN3, ZNF532, MGMT, PLCXD3, KIAA0825, CPEB4, EIF2AK2, TSPAN9, RUNDC3B, DYNC2H1, NFAT5, JAG1, USP31, ATL2, CNTN4, TBC1D22A, ADD3, TPST1, PCSK6, PRDM16, ST3GAL1, UBAP2, CDH5, QTMAN, RUNX1T1, VCAN, LAMC1, GOLM2, CCSER1, ADAMTS1, IGFBP7, CTNND1, NFATC3, UGGT2, DGKE, AFG2A, SHANK3, SLC4A4, ALDH2, SBF2, MTSS1, KLHL13

Column: NIHMS1878882-supplement-11.xlsx-Sheet1-Unnamed_1
Caption: endothelial populations, and from this we identified seven distinct subclusters (Figures 2A and 2B; **Tables S6**)
Genes (1104): RPS6KA2, RASGRF2, PRKCE, NFE2L2, DSTN, ANKS1A, FRMD4B, SCMH1, ST3GAL1, DNM3, WDFY1, SNTG2, KIF13A, PLCE1, OSBP2, CACNA2D1, GAS7, RB1, IL4R, PDE4B, SNED1, ARID1B, PRR14L, ABI2, PPP2R5C, ANKRD28, RUFY3, EBF3, CDK6, MYO1B, CFAP54, CPXM2, DOP1A, SEPTIN9, DGKD, MAN2A1, CMTM8, KANK1, AHNAK, FOXK1, MDFIC, EPS8, ACSM3, FNIP2, TNS3, MYO5A, ATP8B1, PELI2, NCK2, GRK5, TMTC1, ZNF292, NHSL2, ZNF521, ST6GALNAC3, TANC2, GNG12, POLK, INPP1, VEGFC, ACTN1, PTGS1, SLC12A2, MICAL3, HIPK2, CDK17, SCD5, SLCO2A1, EHBP1, NFKB1, TTC28, PLCXD3, RAPH1, CSGALNACT1, FGD4, F8, COLEC12, SHROOM4, P2RY8, PIK3CB, GOLGB1, NPTN, MAML2, NOS3, SNTB1, QKI, INHBA, GIPC2, SYNE2, ATF7IP2, NAALADL2, BACH2, EFNA5, WNK3, FAR2, PALMD, RORA, SKI, FAM53B, SBF2, TIAM2, FRMD6, MEIS2, SH3RF1, KLHL13, ZSWIM6, CCSER2, ADAMTS6, SH3PXD2B, PCDH15, CCL21, PHF3, UTRN, SLC4A4, LMBR1, ABCB1, LMNA, ATP2B1, CSPP1, ARL15, WDFY3, PTPRB, ZDHHC14, CDH13, FHIT, CDR2, IL18R1, NRP2, TOX2, MAP2, ADAMTSL1, RAB27A, HPCAL1, PCNX1, KALRN, EXOC6, ANKRD44, PTPRJ, CPAMD8, HECW2, PREX2, PGM5, HIF1A, TM6SF1, TBC1D8, PCDH11X, MTSS1, PPARG, VOPP1, PNISR, MEF2A, FAM171A1, SETBP1, DGKH, PCCA, FLNB, LPCAT2, CNKSR3, SIPA1L2, IVNS1ABP, LIMK2, PSME4, PLCB1, FMNL3, MAGI3, SLC41A2, OSBPL1A, ESYT2, CDH11, CD81, DOCK9, UGGT2, PLSCR4, MGAT5, RASSF3, LRIG1, TOX, PODXL, GFOD1, SGIP1, KIAA1217, PCDH7, MCTP1, PLCG2, MEOX2, KCNT2, PICALM, ANO2, ZNF160, CYP1B1, N4BP2L2, GATA4, GNA14, NPAS2, GOLM2, MYH10, CLIC4, KIAA1549L, WSB1, KLF12, ERC1, PLAT, ZNF366, TCF7L1, ADGRL4, PLD1, ZRANB2, MICAL2, PLCB4, SSH2, PRKX, ZFPM2, SYT1, ODF2L, STOM, CPEB4, CYYR1, SLCO3A1, SEMA6A, CFAP161, TNRC18, BNC2, PDE4D, ITSN2, BAZ2B, CASD1, FBN1, AFAP1L1, PIK3R3, ETS1, AP2A2, AQP1, MYRIP, PRICKLE2, PREX1, TMEM87A, GPATCH2L, NPR3, FBXO34, ATP10D, FYN, ENOSF1, SESTD1, ABI3BP, PHIP, FGF2, SMAD6, IGFBP3, GSE1, KMT2E, GSN, RNF220, TSC22D1, ABCC1, ITGA1, ZMYND8, CDK19, ATF7IP, RIN3, ATL2, MCU, LOXL2, RUSC2, ADAMTS1, LRP6, LRRC8C, LDB2, MAP4K5, SSH1, TBC1D1, TCN2, RUNDC3B, RASSF8, GALNT10, HIBCH, ZBTB20, SEC14L1, CRPPA, AHCTF1, MED13L, EVA1C, DAPK1, ZNF385D, MYO6, CBL, CARMIL1, DPYSL2, RDH10, MCAM, ATP11A, LATS2, NFATC3, DISC1, ATP13A3, ZBTB7C, ADIRF, SYNPO, AKR1C1, ABLIM1, MAGI2, SPTBN1, ITPRID2, RNF152, SPECC1, NAV1, TCF7L2, RGS3, TRAK1, LEPR, KCNN3, KITLG, NUAK1, SYNE1, NAV3, CD46, RNF115, SNTB2, PRKG1, LIMS2, ABL2, COBLL1, KLHL4, CCDC88A, S100A6, SPRED2, TSPAN14, TPST1, SH3RF3, UBE2E2, COL4A2, NFAT5, MBNL1, PHF21A, EBF1, INSR, IGFBP4, NKTR, ZNF704, TPO, MYO1D, ALPL, BMP6, CELF2, BMPR2, MGA, SUMF1, ADAM19, GARRE1, PIK3C2B, PCDH17, STK32B, BTBD9, PRDM16, RTN4, NPAS3, VPS13C, CREB1, ANGPT2, HEG1, IQSEC1, DOK5, FANCC, LIMA1, KDR, ITPR2, PRKD2, TIMP3, PLXND1, PECAM1, PRKAG2, MGMT, CHD7, EIF2AK2, GNAI1, RSU1, SLC9C1, SEMA3A, LUC7L3, MCC, TMEM163, IL7, TRPM3, STON2, PLSCR1, ZNF532, TNS1, VAPA, IRAK3, GAB1, ATP2A3, WARS1, A2M, ADIPOR2, TBCD, LRRFIP1, MAP3K1, CAMK2D, FER, PARVB, RANBP9, VCAN, SPSB1, ADGRG6, L3MBTL4, RALGAPA2, FAM219A, NALF1, CTNNB1, BMPER, MYOF, RASAL2, PRDM2, CNTNAP3, RPS6KA5, ETV6, CD58, CD9, WWOX, FOXP1, NBDY, TNPO1, LNX1, ADGRL2, THBD, ABHD2, HSPG2, EGLN1, NRG1, ENG, GPATCH2, TMTC2, THRB, EXOC2, DDX5, SELP, PEAK1, PBX1, DLGAP2, CCDC3, CEMIP, SMTN, SOX13, CAV1, CDC14A, MAOA, CYSTM1, CHIC2, DYSF, HRH1, TNXB, HIP1, TC2N, SEPTIN2, GRB10, MMRN1, YES1, VGLL4, EPB41L3, PTPRG, CHSY3, MIB1, AOAH, TUBB6, FLRT2, RNF144B, FLI1, CYTH1, MYH9, QTMAN, ARHGEF7, LRCH1, FAM107B, MKLN1, TRIOBP, MGAT4A, FAT4, CARD8, DLG1, IGF1R, FAF1, PAPSS2, HP1BP3, SPECC1L, NOTCH4, CCDC85A, USP48, PXDN, BCO2, TANK, RAPGEF4, COLEC11, ITGA5, ZHX3, CAST, CADPS2, GOLGA4, ULK4, PIEZO1, DOCK8, VAV3, WIPF1, AUTS2, LRRC1, RAP1GDS1, ANKRD11, ROBO4, RUNX1T1, KIAA0319L, MAN1A2, CFH, TACC1, FN1, STARD9, FBXL7, PRICKLE1, CAMSAP2, LIMCH1, CHN1, NLRP1, BPTF, MECOM, PITPNC1, MYO10, SMURF2, CYP20A1, SOX5, XAF1, PRELID2, SH3D19, PLXNA4, MAMDC2, EMCN, EXT1, AAK1, JCAD, LRRFIP2, PRCP, HDGFL3, GALNT1, DLG2, SAT1, CYTH3, SAMD12, TCF4, DKK3, IGF1, STIM2, ARID5B, ACBD6, ITGA9, NCOA3, TIMP1, PARVA, SQSTM1, SYN3, CPQ, FUT8, DENND3, PTPRE, NEDD9, HERC1, ST6GAL1, MMRN2, ARHGAP29, ATXN3, CGNL1, NEURL1B, PDZD2, ITGA8, PTPN14, SLC45A4, STOX2, WASHC4, XKR6, FBLN5, SWAP70, LAMC1, CRYBG3, NID1, PTPRM, RPGR, SMAD2, UNC5B, TSPAN9, PRAG1, AGAP1, ZMYM2, HERC4, EPS15, PIK3C2A, ELAPOR2, MBNL2, PRKCH, ANKIB1, ARHGAP31, PLXNA2, TGM2, FRMD4A, SLCO2B1, MAN1A1, CHSY1, USP31, AFDN, TBL1XR1, CHD9, ALDH1A2, ST8SIA4, CD200, CA8, MAST4, RELN, EGFR, USP47, PLVAP, ARHGAP26, NRP1, PLA2G5, EPB41L4A, TMEM132C, CERT1, RNF19A, CAMK1D, DKK2, AHI1, MDM4, CNTN4, TXNRD1, ADAMTSL3, FLT1, MCF2L, TMEM108, DPYD, ITPR1, PALD1, CCSER1, MRTFB, TJP2, CLIC5, NTN4, HIF3A, ARGLU1, DLC1, SYNJ2, ELMO1, YBX3, CEP85L, PDE3A, REV3L, RNF180, ELOVL5, SLC17A3, KANSL1, UVRAG, CBFA2T2, SRGAP2, TPST2, C1orf21, GJA5, SIPA1L3, MSRB3, FRYL, DOCK4, TGFBR2, ATP8A1, CALM1, DNAJC1, PCSK6, ESR2, OXR1, FMNL2, ZNF33A, SMOC1, PPM1H, DDX17, TRPS1, GNAS, CPD, PXN, FOXN3, DOCK6, JAK1, KCNQ1, RAI14, DIAPH1, MGLL, RBFOX2, CC2D2B, MID1, OAF, PPP1R13B, PDE10A, AKAP12, LPP, TSPAN18, TMEM135, ZBTB16, TSHZ2, SH2D3C, DNMBP, GALNT18, SASH1, EVI5, PTPN3, CREB3L2, PPP2R5A, USP6NL, NLK, PDGFD, KAT2B, AMOTL1, PPM1D, SLC9A9, STIM1, ANXA3, ART4, FNBP1L, TMOD1, SNCAIP, RNF144A, NOS1AP, PKIG, PHACTR2, OPCML, GMDS, BMX, ATP2B4, LRIG3, MACF1, EFNB2, MOB1B, PROX1, SUSD6, EPAS1, PRKN, WBP1L, UNC13B, PDCD4, ASAP2, GLUD1, GALNT2, PCNX4, PHLPP1, DNAAF9, MSRA, ETS2, PCED1B, CREB5, BMPR1A, DIAPH2, MRC1, WNT9B, FLT4, COL8A1, AKAP9, MLLT3, DAB2IP, PRKCA, WNT2B, DYNC2I1, NHERF2, SAMD4A, DIPK2B, FNDC3B, IFNAR2, TSPAN7, EXOC4, NFIB, TLE1, OSMR, CLASP2, PCSK5, RAP1B, LIFR, FAM135A, EEPD1, NR2F1, CNST, CRK, SKIL, KANK3, PRKD1, DOCK1, HMBOX1, SRGN, DDX3X, ARAP3, SMAD1, SPPL3, CEP68, HYAL2, CEMIP2, SLC22A23, PDLIM3, RCOR1, APOLD1, CACHD1, TSPAN5, IL1R1, CHST15, ADGRF5, NAIP, OSBPL9, MSN, BCL2, SPARCL1, NRIP1, PACSIN2, ADARB1, LIMS1, SLC38A1, LYST, ANXA4, SULF1, CALD1, AGPAT4, TFPI, RASGRP3, NKAIN2, COL3A1, TMEM233, ACVR1, ANKAR, PHACTR4, NSUN6, SRGAP3, MAPK8, ZFHX3, RHOJ, HIPK3, TRMT9B, WNK1, PKD1L1, MET, TANC1, SMARCA2, SLC1A1, SEMA3D, DAAM1, ST8SIA6, NOD1, ERICH1, STX7, FCHO2, GNAI2, PDCD6IP, KIF26B, SFMBT2, CASK, SERPINB1, PDK4, PTGIS, GRAPL, NDST1, EHD4, SMYD3, GNAQ, JARID2, GLIS3, ABCC4, SMAD3, AQP3, CDC42BPA, NR5A2, CTNNBIP1, CDK14, DGKE, NXN, FERMT2, ADAM10, MYO1E, PALM2AKAP2, NPEPPS, TBX1, FOXO1, ADD1, BMP2K, PLPP3, COL23A1, MICU1, PRKAR2B, PDE7B, PARD3, PDE1A, FNBP1, ENTPD1, TMCC1, EPHA4, LYN, BACH1, ATP1A1, EML4, CALCRL, ENPP2, ADD3, LOXHD1, B2M, PDE8A, DPYSL3, CDK8, ERG, ZNF586, FKBP1A, RFTN1, CUL1, IL6ST, ITSN1, MGST1, SPRED1, KIAA1671, APBB2, KLHL5, CDH5, SMC6, PRKAR1B, TTC3, CD34, TEK, EEF2K, RAPGEF2, EEA1, LAMA4, ZBTB46, PKD2, ZNF148, FRMD3, PRRG1, EDNRB, UHRF2, ALDH2, NAV2, PLPP1, MAML3, ARRB1, SHROOM2, SLC38A2, PTEN, TRIO, APP, SULF2, IGFBP7, ARHGEF3, AFG2A, NHSL1, CRIM1, ITGA6, ATP10A, SKAP2, TLN2, POSTN, SPAAR, CAPZA2, NEK7, PATJ, TMBIM1, RERE, MAP4K3, CD36, NUP160, RAMP3, MYCBP2, MAGI1, SPNS2, SPATS2, VWF, SHANK3, BCR, SHE, GULP1, HYCC1, GLS, NOVA2, HIVEP3, PPP3CA, EMP1, KIF13B, DNAJC18, KIAA0825, EML1, PKP4, GPM6A, YEATS2, TMEM184B, DACH1, LDLRAD4, BTNL9, FAM177A1, TBC1D22A, DST, ZFYVE16, SMG6, PARD3B, RNF213, LRBA, RSRP1, QSOX1, DOCK5, ITGA10, DGKI, SPATA13, RAPGEF1, NLRC5, THSD7A, ARHGEF15, ITPKB, DENND1A, RGCC, NBEAL1, TEAD1, GATA6, DCLK1, NOSTRIN, RBMS3, RANBP17, PRKAR2A, COL27A1, TNFRSF1B, DCLK2, HMCN1, GTF2I, RBMS1, CNTNAP3B, ABLIM3, UACA, BCL2L1, DENND4A, OSBPL10, ARHGAP18, LRMDA, CTNND1, TGFBR3, PELI1, NDRG1, CATSPERB, B4GALT1, ELN, SNX9, MGP, ASAP1, ATF6, IMMP2L, KCNIP4, PPM1F, HDAC9, DYNC2H1, PLEKHG1, COL15A1, NCALD, ZDHHC17, MSI2, PKHD1L1, ACACB, PLXDC2, ANO1, ARHGAP21, NFIA, CTDSPL, MEF2C, PALM, RIN2, UBAP2, MPP7, PPP1R16B, CHST11, FARS2, KLF9, JAM2, MAP4, BACE2, ECE1, PARD6G, PPFIBP1, CTTNBP2NL, DENND2A, COL4A1, DEPTOR, ZNF423, ATE1, GPHN, ABR, PTK2, TBC1D5, KCNIP1, NTN1, DENND5B, PITPNM2, JAG1, ZEB1, SERINC5, ELK3, ANKRD36, PIEZO2, CCNY, STK10, ACTN4, NRG3, ABHD17B, TJP1, EPB41L2, CD55, CDKL5, RAB11A, SPC25, ARHGEF28, MAP4K4
